Source: Rummagene, which extracts columns of genes from supplementary tables. Genes are given as human symbols even where the study used another organism, and not in the table's order.

Genes (5): SSTR1, SSTR2, SSTR3, SSTR4, SSTR5
Column: EC-19-0260.nxml--Receptor
Caption: after deparaffinization using xylene and graded alcohol series. Sections were incubated using primary antibodies. **Table 2**  Antibodies and staining protocols usedSSTR1SSTR2SSTR3SSTR4SSTR5

Paper: PMC6709562
